Paper: PMC11016227
Gene lists read by software from the paper's tables and supplementary files (Rummagene). Names were converted to human gene symbols, whatever the organism studied; row order is not kept.

Column: 12967_2024_5083_MOESM1_ESM.docx-1-Gene
Genes (50): EGFR, ESR1, ITGAV, BMP7, ILK, IGFBP4, MAP1B, ITGA5, CDH2, NUDT13, GNGT1, IL1RN, GSK3B, STEAP1, PTP4A1, PLEK2, SNAI3, OCLN, RGS2, CALD1, BMP1, COL5A2, SMAD2, BMP2, TCF4, AKT1, TMEFF1, B2M, RPLP0, PTK2, TBP, ITGB1, CAV2, CAMK2N1, JAG1, STAT3, WNT1, SPP1, RAC1, DSP, ZEB1, MMP2, CTNNB1, SNAI2, KRT7, PDGFRB, DESI1, ACTB, KRT14, GSC

Column: 12967_2024_5083_MOESM1_ESM.docx-2-Gene
Genes (27): STEAP1, IL1RN, TSPAN13, COL1A2, ZEB2, CDH1, GSK3B, ILK, OCLN, IGFBP4, BMP2, MMP9, MMP2, TFPI2, PLEK2, ITGA5, CALD1, KRT7, ITGAV, AKT1, TGFB2, MSN, VIM, SNAI2, ACTB, SERPINE1, CAV2
